Paper: PMC10862770
Gene lists read by software from the paper's tables and supplementary files (Rummagene). Names were converted to human gene symbols, whatever the organism studied; row order is not kept.

Column: NIHPP2024.01.29.577739v1-supplement-1.pdf-0-Affected_gene
Genes (5): ASTN2, DTNBP1, FHIT, JARID2, PTPRB
